Paper: PMC3610238
Gene lists read by software from the paper's tables and supplementary files (Rummagene). Names were converted to human gene symbols, whatever the organism studied; row order is not kept.

Column: 1479-5876-11-67-S1.doc-0-Symbol
Caption: and chromosome location of these selected genes are shown in details in Additional file **1**  Additional file 1The list of genes in carbohydrate, lipid and amino acid metabolic (catabolic and biosynthetic) process  Click here for file
Genes (144): ADRA1B, CHIA, LDHAL6B, FUT7, PGK1, GCK, PRKAG2, KIF1B, LDHB, LYG1, NAGA, LDHAL6A, SPACA3, ECD, GLYR1, PFKP, DLAT, RPE, PHKG2, PKLR, CPS1, PFKFB1, AMY2A, PKM, PGLYRP1, FUT4, GNS, GPD1L, PPP1CB, HIF1A, PFKFB4, GBA2, OGDHL, PDHA1, G6PD, HIBADH, ALDOA, DHTKD1, LYG2, ADPGK, TALDO1, SORD, PDHB, XYLB, ALDOB, PFKFB2, ENO4, PGM1, PGAM1, HYAL1, FUT1, ENTPD5, FUT5, PFKM, PGLS, GALT, FUT8, FUT9, INSR, FUT2, ENO3, PGAM4, LDHC, PHKA1, CHIT1, PFKL, OVGP1, PGLYRP4, NUDT5, PHKB, CTBS, PPARA, CHI3L1, GYG2, GYG1, ENO2, CHID1, FUT6, PYGM, CHI3L2, GAPDH, H6PD, RPIA, PGLYRP2, ARNT, HYAL4, GSK3A, PYGB, IGF1, GAPDHS, KHK, GALK1, PYGL, PGLYRP3, ENO1, PHKA2, PGD, POFUT3, PPP1R3E, MLXIPL, ALDOC, GM2A, AKR1A1, HYAL2, TPI1, PHKG1, LYVE1, CALM3, G6PC1, LRP5, HK3, TKTL1, PRKAG1, PGM2, PFKFB3, HK2, GUSB, GALE, GPI, PDHA2, GAA, HEXB, MIOX, PGAM2, BAD, GPD1, OGDH, MGAM, HDAC4, FUCA1, AGL, DHDH, TKT, GBA3, TREH, LDHA, HK1, HKDC1, NCOR1, PPP1R3C, BPGM, PGK2, INS, GNPDA1

Column: 1479-5876-11-67-S1.doc-1-Symbol
Genes (184): SDHAF3, HAS1, B3GAT2, CHST10, GOT2, SDS, ISYNA1, ALG13, PRKACG, SORBS1, UXS1, CHST11, COG2, GPD2, B3GALT1, MGAT2, PMM1, EXT1, IGF1, FBP1, CHST14, NANS, ALG10B, PCK1, ALG2, GAPDHS, ALG14, CHST15, SNCA, PRPS1, PGAM1, PPP1CB, PLEK, PGM2, FOXO1, DPM1, B3GAT3, CSGALNACT2, IRS1, EXT2, PPP1R3C, GNMT, GPD1, PTH, PPP1R3E, MDH1, FBP2, GAPDH, B4GALT7, B3GNT8, PGD, GMPPA, UGP2, ALDOA, ALG6, MAS1, TPI1, DPM3, GCK, DSE, ENO2, GYG1, DPM2, TALDO1, AKT2, TP53RK, SORD, CERCAM, HS6ST1, CHST9, SLC25A10, ALDOC, G6PD, PGM3, LEP, CHST13, ALG9, UGDH, PRKACA, CHST8, SLC25A11, SLC35D1, PRKACB, SLC25A13, ENO1, MPDU1, ALG11, PHKG1, COLGALT1, GFPT1, G6PC3, PPARGC1A, CHSY1, DOLPP1, RFT1, P2RY1, ALG12, MPI, LALBA, SRD5A3, ALG10, DYRK2, PC, ARPP19, ALDOB, GRB10, DOLK, INSR, GFUS, IL6, ADIPOQ, G6PC1, UAP1, GMPPB, IRS2, ATF3, ATF4, ST8SIA2, HS6ST2, AGL, GMDS, UST, ALG3, ENPP1, GFPT2, DPAGT1, PMM2, GOT1, NDST1, B4GALT1, PHKG2, GLCE, B3GALT2, XYLT1, PGM1, GYG2, GYS1, TKT, PYGL, B3GALNT1, MTOR, CHST12, ALG5, CHST6, PFKFB1, PGK1, NANP, ENO3, GNPNAT1, ST8SIA6, G6PC2, XYLT2, ALG1, CHST7, SLC25A12, MAT2B, GPI, CHST3, AKT1, MDH2, SELENOS, CMAS, GBE1, COLGALT2, PGAM2, INS, C1QTNF2, GCNT2, HS2ST1, ANGPT1, GNE, GPT, ALG8, RBP4, GALNT5, GYS2, B3GALT6, CSGALNACT1, ADCYAP1R1, HS6ST3, PCK2, SLC25A1, NR3C1, FUT8

Column: 1479-5876-11-67-S1.doc-2-Symbol
Genes (217): PNLIPRP2, HSD17B14, STS, PLA2G4A, PPP1CC, PNLIP, SMPDL3A, MMUT, ACSL5, APOC1, GALC, HSD17B6, PLCXD3, CLPS, IL1B, ACOX1, HADHA, LIPJ, ANGPTL3, ACADM, LIPG, PNPLA6, PLA2G12B, PLCE1, AKR1D1, PLBD1, PLD3, PPARD, PLA2G2D, NAGA, NAPEPLD, PLCG1, ADORA1, CLC, PLCB4, GBA3, PLA2G3, APOE, PAFAH2, PLA2G1B, OC90, PLCH2, FAAH, SMPD1, CEL, AADAC, PRKACB, SCP2, AMACR, PLA2G12A, LGALS13, PRKACG, YWHAH, PLCD4, PNPLA3, APOB, CIDEA, APOA2, PLA2G7, SPHK1, PROCA1, PLCB1, THRA, DRD1, PLA2G4F, HAO1, SCARB1, ACOXL, AKT2, SNX17, ACADVL, PRKACA, PLCD3, LIPN, PLA2G2A, ACER1, ADRA2A, ACOX3, MGLL, GBA2, PLCB3, PLA2G15, LIPH, PLD2, CYP46A1, PPP1CB, DECR1, CPS1, PLB1, PNLIPRP3, HEXB, HCAR2, PLD4, SGPL1, ACOT8, CPT2, PLD6, APOC3, PAFAH1B2, ENPP6, PNPLA8, PAFAH1B3, APOC2, NEU3, INS, ENPP2, PLCH1, ABHD4, PLA2G10, AKT1, AZGP1, DDHD2, PPARA, PLBD2, DAGLA, ACOX2, HADHB, PRDX6, SLC25A17, ABCD1, ACADL, ECHS1, BDH2, IRS2, ACOT7, HACL1, CYP1A2, MTOR, PLCB2, PLIN1, PLA1A, PNPLA4, GLA, ETFDH, PDE3B, HSD17B4, UGT2B4, PLA2G2E, PLCG2, FGF23, CYP39A1, PLCD1, GIMAP5, FABP1, LPIN1, PLA2G2F, LIPE, LIPC, DDHD1, SMPD4, ABHD5, SMPD3, CRAT, CYP7A1, CYP24A1, LIPA, PAFAH1B1, LIPI, TNF, PHYH, APOA4, CNR1, GM2A, CLPSL1, LPL, PLA2G4C, APOA5, SRD5A3, ASPG, LIPK, CYP3A4, PLA2G5, SLC27A2, ACAA1, PLCXD2, SCARF1, CROT, LIPF, PEX13, CPT1B, IAH1, PPP1CA, PLA2G4D, TRERF1, DAGLB, CPT1A, PLA2G4B, PLCZ1, HADH, IRS1, HEXA, ADIPOQ, LIPM, ACADS, LEP, PCCB, ECI1, PNPLA5, PLD1, HAO2, ECH1, PEX7, PLAAT3, MCEE, HSD17B11, PNPLA2, SULT2A1, PLA2G6, PLA2G4E, PNPLA1, PCCA, NCEH1, FABP4, PLA2G2C, PPT1, SMPDL3B, MLYCD

Column: 1479-5876-11-67-S1.doc-3-Symbol
Genes (416): PIGV, EDN2, A4GALT, ADORA2B, DHRS9, SORBS1, PCYT1B, CDS2, ACER2, LPCAT1, PROX1, HSD17B3, PCYT1A, GNE, PDGFB, PEX2, AGPS, CYP27A1, PRKAA1, PIGO, AGMO, PLCE1, PIGC, LTA4H, OXSM, CERS2, MBOAT2, ETNK1, GPAT4, FAR2, PIGT, PGAP1, PRKAA2, NR1H3, HRH1, HSD3B1, AVPR1A, STAR, MOGAT2, HMGCR, PIGS, TM7SF2, CYP7B1, FADS6, HMGCS2, ACSL1, SYK, PRKAB2, DPM1, ACSS2, SCARB1, AOPEP, ACSL5, PRKAG3, MCAT, ELOVL7, NR5A1, SPTLC1, ZP3, BAAT, LIPC, MVD, AWAT1, ST6GALNAC6, TRIB3, TECR, FAXDC2, CYP51A1, FDXR, ACSL3, GFI1, DPM3, SPTSSB, ACOT8, MBOAT1, PRLR, MIF, PCK1, SEC14L2, SCAP, DEGS1, IDI2, PLAUR, ALG1, BRCA1, PMVK, HEXB, CBR4, PIGZ, AKT1, APOE, CMAS, ANG, DPAGT1, LIPT2, ACAT1, WNT4, PTGES, CYP27B1, CYB5R1, PNPLA3, MGLL, DGAT1, NR3C1, MID1IP1, PIGY, MVK, AKR1B1, PLA2G1B, PIGA, CERS5, SPTSSA, SIGMAR1, CHKB, FA2H, GNPAT, HSD17B7, SLC27A2, ALOX15B, HMGCL, GAL3ST1, ETNK2, APOC1, PIGM, ST8SIA3, INS, FGF7, PTDSS1, FADS1, PEMT, ACACB, DPEP2, FITM2, CERS3, PC, PLA2G4A, HACD2, IFNG, TPI1, SRD5A3, DEGS2, CYP17A1, PIGL, LPCAT2, LSS, ALG12, HSD17B8, HTR2B, GPAT2, PTGIS, HPGDS, GPAA1, ACSL6, SPHK2, PI4K2A, GBGT1, DGAT2L6, HSD17B1, CLN8, TP53RK, INSIG1, ACAA2, TBXAS1, LPL, EBP, PRKAG1, ALOXE3, ERG28, SELENOI, ELOVL1, PLA2G5, FADS3, ACADL, MOGAT3, FASN, RNPEPL1, GK, FGF19, RDH8, PIGB, APOA4, ST8SIA1, SOD1, CD81, CHKA, LCAT, SERINC1, SERINC4, HMGCS1, NANS, LBR, AVP, PLD1, FADS2, ST3GAL5, CD74, FAR1, IDI1, MGST2, AGPAT4, RNPEP, PIGU, CRLS1, P2RX1, LARGE1, STARD5, DHCR24, LHCGR, PI4KA, ELOVL3, CYP11B1, ALG9, DOLK, CERCAM, ACER3, FDFT1, DHH, TFCP2L1, STARD3, PIGF, COLGALT2, OLAH, CYP46A1, FDPS, PRG3, GPD1, INSIG2, PEX7, HSD17B4, AKR1D1, SCD5, SPTLC3, CFTR, PTGS2, CNBP, PTGS1, ABHD5, TSPO, DHCR7, SLC27A5, ACADVL, PTGES3, CYP39A1, HTR2A, CYB5R2, ALOX5, MAPKAPK2, DOLPP1, COQ2, APOA1, CH25H, PDSS1, MSMO1, MLXIPL, SPTLC2, LHB, HSD17B11, AGPAT1, CYP11B2, B4GALNT1, LPIN1, IMPA1, CYP7A1, THRSP, ACSL4, GPAM, GGT5, CDS1, IL1A, AGPAT2, MECR, ACSM1, APOB, HNF1A, CRPPA, LCLAT1, PCYT2, G6PD, PIGP, LPCAT4, DGAT2, PIGH, ALOX12, PDSS2, HSD17B2, PTGES2, PIK3C2A, HACD3, PIGW, SDR42E2, AGK, UGCG, SRD5A1, AGT, ST8SIA5, AWAT2, CERS6, PRPF19, PGAP2, ABCG1, HSD11B1, LPGAT1, ISYNA1, HSD17B12, NDUFAB1, CYP19A1, CWH43, AKR1C4, LIAS, CRH, PIGQ, LTC4S, B3GNT5, EDN1, PPARD, ALOX5AP, FGF1, APOC2, COLGALT1, PI4KB, HSD17B6, PECR, SRD5A2, ALDH8A1, CHPT1, ELOVL4, PBX1, CDIPT, PTDSS2, ACBD3, DPM2, HSD3B7, HACD4, LEP, SLC27A1, APOC3, ELOVL2, NR0B1, PIP5K1A, SGMS2, MBOAT7, NSDHL, CEPT1, PISD, AGPAT3, SAMD8, HSD11B2, TNF, TRERF1, LPIN2, NFKB1, PGAP3, DKK3, STK11, PLP1, CYB5R3, SMPD2, AGPAT5, PIGX, P2RX7, PIGN, PRKAB1, SC5D, PRKAG2, PGS1, SCP2, SDR42E1, FSHB, HINT2, FCER1A, DGKE, BMP6, PRXL2B, CERS4, PTGDS, ACOX2, HTR2C, HSD3B2, CYP21A2, APOA5, HACD1, FABP3, PIGG, PYURF, APOA2, ALOX15, NR1H2, SLC25A1, MED1, PLA2G6, ABCB11, PDGFA, GGPS1, ADM, ST8SIA6, ELOVL5, AMACR, SCD, CYP8B1, MPPE1, ACLY, FGF2, CYP11A1, SERINC5, ABCC1, ELOVL6, ACACA, SGMS1, PIGK, MOGAT1, FABP5, SQLE, NPC1L1, LPCAT3, ALOX12B, MLYCD

Column: 1479-5876-11-67-S1.doc-4-Symbol
Genes (96): MAOA, NOS2, PRODH2, ABAT, NOS1, HAL, KYNU, ABITRAM, ASPA, SLC25A21, KMO, GLUD1, MCCC2, KYAT1, ALDH5A1, HSD17B10, AMDHD1, SARDH, IDO1, TDO2, DDAH1, DLST, ENOSF1, BCKDHB, MCCC1, IVD, ASRGL1, GCDH, HIBCH, FTCD, ARG1, PAH, OGDH, AFMID, GAD1, BCAT1, DMGDH, BCAT2, CBS, DTD2, KYAT3, ACMSD, GGACT, ASL, DDO, COMT, DDAH2, UROC1, ACADSB, FAH, ACAT1, BCKDK, IDO2, TAT, HGD, GSTZ1, NOS3, AASS, ALDH7A1, AADAT, IBA57, GOT2, DTD1, SHMT1, GCSH, PCYOX1L, AUH, PDPR, GLUD2, DBH, DHPS, DBT, AMT, DLD, GLS, GOT1, ALDH4A1, ACAD8, QDPR, ALDH6A1, PCBD1, HAAO, GLDC, SDS, HIBADH, COLQ, BCKDHA, LRTOMT, CDO1, PRODH, ACADL, ACHE, SMOX, HPD, PCYOX1, GAD2

Column: 1479-5876-11-67-S1.doc-5-Symbol
Genes (415): MRPL12, MRPS24, EIF4H, PRG3, MRPL27, RPL21, ZFP36L1, RPL26L1, MRPL58, FDXACB1, RPS10, RPL28, RPS21, MTRF1L, KARS1, AIMP2, RIDA, RPL10, TACO1, RPL29, HARS1, GFM1, WT1, EIF2B1, EEFSEC, DDX25, RHOC, EIF1B, RPS25, RPL37A, EIF2AK1, NCK1, EIF3E, UPF3A, NANOS2, MRPL11, AGO1, MTRFR, RPS6KB2, COPS5, RPL12, IGF2BP3, PIWIL2, MRPL19, AARS1, TNIP1, MRPS14, PPA2, MAPK1, CTIF, MRPL15, TNRC6C, RPL24, PELO, FMR1, EIF5, TUFM, EIF3K, RPL23A, TSC1, SARS2, METTL17, PSTK, EIF4EBP2, MRPL21, TIA1, RPL17, GTF2H3, EEF1A2, MRPS7, MTRF1, GFM2, PML, PATL2, RPL18A, RPS6KB1, MRPS23, DAZ1, MRPL24, GUF1, RPL19, RPLP2, MRPL49, PPP1R15B, EEF1D, MRPS33, RPL13, MRPL32, MTPN, EIF4EBP3, EIF2S1, EIF5A, EIF4EBP1, RPS24, SRP9, EIF2S3, RPS27A, QKI, RPS18, EIF5A2, AIMP1, PIWIL3, MRPL18, RPS20, RPL7, LSM14B, AGO3, RPL22, RPS2, RPL39, RPS5, TARS2, MRPS2, FAU, MKNK2, KGD4, PTRH1, AGO2, RARS1, EIF2S2, NDUFA13, RPL5, MRPS11, EIF3H, YARS2, ANG, RPS15A, EIF3D, RBM8A, EEF2K, CD28, AARSD1, FARS2, NCK2, MRPL35, MRPL3, MKNK1, MRPL4, LARS2, RPL32, MRPS6, DIO2, RPS27, GSPT2, NANOS1, UHMK1, RPS28, MRPL48, RPL37, RPS15, WARS1, HARS2, PUM1, SOX11, SERP1, MRPS15, EIF5B, DNAJC1, FARSA, UPF1, MRPL36, RPL35A, BCL3, EIF4G3, MRPL14, CCL5, DHPS, FARSB, TRMT6, PIWIL1, RPS14, POLDIP3, AARS2, RPL13A, RPL10L, DARS1, EEF1B2, DAZL, RPL41, RPL34, EIF3F, CARS2, PAIP2, POLG2, PTRHD1, CARS1, PYM1, CASC3, EIF3J, RARS2, RPL31, EIF2B4, RBM3, RPL39L, BARHL2, MRPL10, UPF3B, EIF2AK4, MRPL51, RPF1, YBX2, EIF4B, MRPL23, HBS1L, NACA, LRRC47, RPS23, DALRD3, MRPL13, EIF2B3, IGF2BP2, EARS2, GATB, PPA1, TARS1, SECISBP2, ACO1, RPL18, NARS2, NIBAN1, MRPS9, RSL1D1, RPS11, THBS1, IGFBP5, SRP14, RPS12, TARBP2, IGHMBP2, EP300, LSM14A, EIF1AX, GSPT1, YARS1, PTRH2, MTIF2, EIF3A, MRPL22, EIF3C, RPS8, RPL10A, RRBP1, LIN28A, NCOA5, EIF3G, MRPS16, CIRBP, RPS26, GATC, MRPL16, EIF2A, EIF4E2, RPS13, VARS2, UBA52, ATXN2, MRPL17, MRPS21, TSFM, IL6, PUM2, PAIP2B, MRPL52, APP, EIF4A2, MRPS30, MRPL1, QRSL1, GTF2H2, MRPL41, RPS16, EIF2B5, MARS2, EIF4G2, NGDN, RPL23, PAIP1, EIF4A1, RPL11, EIF3B, MRPS17, IREB2, RPL4, IARS2, EIF4G1, EEF1E1, BRIX1, PTK2B, TPR, DDX1, RPL7A, EEF2, EIF2B2, RPLP0, KRT7, NANOS3, LARS1, RPL27, RPL38, AGO4, MRPL34, PABPC4, PA2G4, AKT1, EIF3I, RPS3A, MRPS25, MRPS18C, RPLP1, PRKCA, RPS7, SELENOT, RPL3, PIWIL4, EIF4E, MTOR, MRPL2, MRPS18B, MRPL37, RPL35, RPL7L1, PARS2, RPS6, EPRS1, CYLD, MRPL33, MRPL9, ABCF1, RPL27A, TNRC6B, RPS29, RPSA, MTIF3, DPH1, ETF1, TRNAU1AP, RPS4X, TICRR, PDF, EIF2D, RPL3L, EEF1A1, RPL6, RPL30, MAGOH, CPEB2, CPEB1, MRRF, RPL15, MRPL28, RPL36, RPS3, EIF3M, EIF5AL1, MRPL20, RPS27L, IGF2BP1, CAPRIN1, UCN, RSL24D1, RPS19, MRPL30, MRPS10, EIF2AK3, IARS1, EIF4E1B, DARS2, TARS3, WARS2, MRPL42, TNRC6A, VARS1, MRPL55, MRPL57, EIF4E3, HSPB1, TNF, GCN1, RPL14, EIF4A3, MIF4GD, IMPACT, CAPRIN2, SEPSECS, BOLL, RPS4Y1, NARS1, CALR, EEF1G, PPP1R15A, MRPL45, RPL8, MRPL47, SARNP, SAMD4A, EIF1, RPS4Y2, RPS9, RPS17, RPL36AL, NCBP2, IMP4, PABPC1, SBDS, MRPS18A, RPL26, NCBP1, ASMT, MRPS12, RPL36A, EIF3L, MRPS5, MRPL43, METAP1, RPL22L1
